Paper: PMC9508697
Source: Rummagene, which extracts columns of genes from supplementary tables. Genes are given as human symbols even where the study used another organism, and not in the table's order.

Column: main.nxml--C_1
Caption: Table 4. Linguistic terms evaluations provided by the group of DEs are shown in **Table 10**  DEs' judgements of the criteria through FP-linguistic termsC1C2C3C4C5C6
Genes (6): C2, HP, MMP12, PPP1CB, SERPINB1, TFF2

Column: main.nxml--C_2
Caption: Table 4. Linguistic terms evaluations provided by the group of DEs are shown in **Table 10**  DEs' judgements of the criteria through FP-linguistic termsC1C2C3C4C5C6
Genes (5): C3, HP, PPP1CB, SERPINB1, TFF2

Column: main.nxml--C_3
Caption: Table 4. Linguistic terms evaluations provided by the group of DEs are shown in **Table 10**  DEs' judgements of the criteria through FP-linguistic termsC1C2C3C4C5C6
Genes (5): C4A, HP, PPP1CB, SERPINB1, TFF2

Column: main.nxml--C_4
Caption: Table 4. Linguistic terms evaluations provided by the group of DEs are shown in **Table 10**  DEs' judgements of the criteria through FP-linguistic termsC1C2C3C4C5C6
Genes (5): C5, HP, PPP1CB, SERPINB1, TFF2
